Gene lists read by software from the paper's tables and supplementary files (Rummagene). Names were converted to human gene symbols, whatever the organism studied; row order is not kept.

Genes (6): CHPT1, SERPING1, CD163, CYP1B1, IL10, IL6
Column: fendo-16-1617292.nxml-Table_1-Gene

Paper: PMC12408331
